Paper: PMC5770778
Gene lists read by software from the paper's tables and supplementary files (Rummagene). Names were converted to human gene symbols, whatever the organism studied; row order is not kept.

Column: ACEL-17-na-s012.docx-0-Unnamed_1; ACEL-17-na-s012.docx-1-Protein
Caption: each of the OXPHOS complexes. A complete linear regression analysis is reported in Table **S1**  Click here for additional data file
Genes (54): GSR, SLC25A10, MDH2, SUCLG2, CPT1A, HADH, SUCLG1, DLD, CPT1B, UQCRC2, SDHB, ECI1, OGDH, PRDX6, ACADL, CYCS, ACADS, UCP2, SLC25A5, SLC25A4, ACADVL, ACAA2, ETFB, CS, GPX4, DLST, SLC25A22, IDH3A, PDHA1, HADHA, ACO2, SLC25A20, ACADM, SOD2, SLC25A3, FH, SUCLA2, DECR1, ETFDH, SLC25A11, HADHB, DLAT, SDHA, ETFA, NDUFS1, PDK1, IDH2, ATP5F1B, ECHS1, SLC25A1, MT-ND5, CPT2, UCP3, COX5A
